Paper: PMC13720218
Source: Rummagene, which extracts columns of genes from supplementary tables. Genes are given as human symbols even where the study used another organism, and not in the table's order.

Column: v1.xml-TABLE_7-Target
Genes (9): ALK, BRAF, CDK4, EGFR, JAK2, KDR, KIT, PDGFRB, SRC
